Paper: PMC10826223
Gene lists read by software from the paper's tables and supplementary files (Rummagene). Names were converted to human gene symbols, whatever the organism studied; row order is not kept.

Column: 12870_2024_4748_MOESM1_ESM.docx-14-LiANN3_2
Genes (7): PRKG1, CSNK2A1, PRRT2, INSR, ATM, CHKA, EGFR

Column: 12870_2024_4748_MOESM1_ESM.docx-14-LiANN7_2
Genes (9): PRKDC, INSR, PRRT2, EGFR, ATM, CHKA, SRC, CSNK2A1, PRKG1
